Paper: PMC12810582
Source: Rummagene, which extracts columns of genes from supplementary tables. Genes are given as human symbols even where the study used another organism, and not in the table's order.

Column: sciadv.aea2586_sm.pdf-6-Biomarker
Genes (5): CD4, CD5, CD79A, MME, PTPRC
